Paper: PMC3596339
Gene lists read by software from the paper's tables and supplementary files (Rummagene). Names were converted to human gene symbols, whatever the organism studied; row order is not kept.

Column: pone.0058798.s001.doc-0-gene
Caption: Table S1: Association Test Results for All SNPs. Table S2: Ancestry Informative SNPs. Figure S1: Plot of STUCTURE analysis results including the study subjects (cases and controls) and HapMap samples. 1 = HapMap samples (red = YRI, blue = CHB, green = CEU), 2 = Controls (teal = self-reported non-Caucasian, black = self-reported Caucasian), 3 = Cases (teal = self-reported non-Caucasian, black = self-reported Caucasian). The two circled subjects represent the self-reported Caucasian subjects (one case and one control) that were excluded because the structure analysis indicated >30% African ancestry. Self-reported minorities (shown in teal) were also excluded.(DOC)  Click here for additional data file
Genes (22): ANO5 GATA4 RBFOX1 WWOX KCND2 ADH1C MTCH1 TBL1XR1 PKNOX2 IRF5 CAST SERINC2 CDH13 CEP83 ANO6 USP24 CLCN4 PECR ESR1 PCNX1 PPP2R2B KCNT2
